Gene lists read by software from the paper's tables and supplementary files (Rummagene). Names were converted to human gene symbols, whatever the organism studied; row order is not kept.

Genes (14): SLC3A2, TLN1, FLNA, ACTN4, MYL6, MYH10, FLNB, PRDX1, MYH9, GAPDH, SLC7A11, ACTB, DSTN, NDUFS1
Column: 12864_2024_10307_MOESM2_ESM.xlsx-Sheet1-Genes

Genes (13): SLC7A11, NDUFS1, PRDX1, DSTN, FLNB, MYH9, ACTB, SLC3A2, MYL6, TLN1, MYH10, ACTN4, FLNA
Column: 12864_2024_10307_MOESM4_ESM.xlsx-disulfidptosis-related_genes-Genes

Genes (1337): CAPZA3, LUZP2, MYOG, FAM24B, KLK15, H2BC9, IL4, MT-CYB, CCN6, TMEM225B, CELA1, CLEC2A, PNMA6F, CYP2A13, C4orf51, UROC1, CYP2E1, FAM221B, SRARP, OCM2, RGS7BP, FKBP2, FGF8, TEK, C1QTNF8, CRH, SUN5, MCIDAS, FBN1, PLAC8L1, CEACAM7, OTP, DNAJC5G, ASCL4, COX5B, CLNK, GPR139, TOPAZ1, ANXA8L1, TRIM74, SSX3, ANKK1, SMIM28, RNF113B, MOGAT3, KRT15, MCHR2, SLC34A2, CLDN19, CATSPER4, CASP14, HOXB1, CKB, ARL14EPL, KCNJ13, TAF7L, KLK4, CHST5, C8B, HAGHL, ITIH1, USP26, ARHGDIG, OR1E1, CLCNKB, CATSPERD, MT-ND4L, JTB, NICOL1, SYNE4, MPPED1, ASIC1, BNIP5, LEFTY2, CRISP1, ANKRD22, LRRC74B, SYCP1, MAGEA3, CSTL1, GLT6D1, SPINK13, BCAS1, TRIM60, DPP6, GDNF, NPHS2, LHX9, DAZL, WNT10B, H2AC4, SEPTIN14, CFAP107, RBBP8NL, NUTM1, CCDC85A, CTNNA2, LY6L, WFDC2, GALNT17, CLDN8, C9orf57, CRYGA, APOA4, IFI30, OR5AS1, SLX1A, DCST1, CPN2, LRRC52, AKAP14, EN2, TPSG1, OR4E2, LBX1, ANXA8, GPRC6A, NDST4, GABRB2, SLC35G3, MT-CO1, HCAR1, HHATL, COL11A1, GSTA3, GAGE10, RTL3, MB, TMEM207, NPIPB5, CEACAM20, HDAC10, AMBN, MT1X, SLC25A2, SFRP1, DCD, WNT16, KRTAP5-7, CALCA, DNTT, PCDH7, PINLYP, UGT2B4, DRD2, TEX51, PRND, KRT74, RETNLB, UGT2B28, SPMAP2, CFAP276, OR2AT4, LACTBL1, AMH, STMN2, CHCHD10, BCO2, PTH, HAO1, LTBP2, BDH1, RFX6, SELENOV, FAM170A, KCNS1, PAEP, TGM6, OR1I1, SYNJ2BP-COX16, SOX21, MUC19, MCCD1, EGFL6, PLSCR5, TBC1D3L, MT3, LOC102724197, CPA5, OR51A7, CNFN, LY6D, CFTR, SAA4, MFAP4, GLRA3, MARCHF11, FBN3, MMD2, GPR32, HS6ST2, FXYD4, OPTC, FRMPD4, NKX2-3, HCST, SYCE3, ATP6V1B1, RLBP1, RBFOX3, PRAMEF18, GREM1, SSTR5, RALYL, ZNHIT1, CALR3, RHBDL1, DHPS, ASPDH, MFSD2A, BMP5, TMEM40, SPATA3, ACTL6B, KRTAP5-9, CA7, GABRA6, SPANXN3, BDKRB1, NPIPB6, AZGP1, PRSS22, SYT17, ERP27, EDAR, ATP5F1D, KHDC3L, NPIPA2, SPINK4, CIBAR2, OR6S1, BARHL2, INSL5, BCAS4, JSRP1, PAK5, CYP11A1, NTN1, LBHD2, SI, RUFY4, KLK12, H2BC8, SOST, C1orf146, SEPTIN12, NLRP8, BRDT, ELOB, OR2M3, NOS2, CCER2, DEFB118, MUC12, HSD3B7, CST2, LBP, STAP1, PSG11, FGL1, SMOC1, CRYBB2, CYSRT1, CR1L, OR10W1, AVP, TTC36, FGF3, MROH7, AFP, OGN, OXGR1, SPMIP1, TERB1, PARL, TTR, TRPV3, CNMD, DAPL1, BRICD5, APOBEC1, GAD1, NPEPL1, C1QTNF12, CIMIP2A, SULT1A2, NLRP5, IZUMO2, SCX, CTRC, KRT17, MCRIP2, OR51D1, MTLN, ALB, IL20RB, REG3G, MT-CO3, LHB, TMEM151A, PRSS38, LRRC14B, VKORC1, DBX1, C9orf152, ARMH1, COMTD1, WFDC10B, TMEM256, SNORC, TFAP2D, SHOX, SFTPA2, OR5V1, EPN3, OR52A1, FOXH1, OR3A3, SPRR1A, HS3ST6, OR8A1, MAGEA4, ISLR2, TECRL, CFHR2, ANTKMT, POU5F2, APOB, TMEM86B, SST, CAPS, DPP10, PSG2, TMEM61, SLC6A15, NRG4, PRSS41, SPDYE17, CKMT1B, SLC17A9, VCX, ADIPOQ, NANOGNB, IFNB1, SCN1A, GARIN1A, SYT10, DDN, COL28A1, OR8D1, FAM193B, KCNH5, APLNR, ATP6V1C2, RSPH6A, SLC4A5, NEUROD2, KLKB1, SCN2B, MINAR2, SCGB1C2, SFTPA1, KLK13, CRYGB, PRSS58, SULT1C2, LMAN1L, INPP5J, SPRR2A, KLK1, GJD2, HAP1, TMPRSS11F, MYH10, CLCA1, ERLN, PIK3C2G, PRRG3, NR1I2, SPDYC, SPAG11A, TRIM49B, HPX, NPIPA7, PHOX2B, EPS8L3, C20orf203, LYZL1, PLA2G3, CCDC187, GABRP, TPH2, SNTG1, SLC15A5, ADRB1, PANX3, TBC1D21, PASD1, LECT2, CLDND2, TRPC5OS, TMPRSS7, MIXL1, IGF2, AHSG, HSD3B1, PRLHR, SOCS1, GCGR, GADD45GIP1, LRP1B, TMPRSS11A, UNC13C, SPATA21, OR2H2, SLC12A3, MUCL1, TNXB, ONECUT3, ASZ1, JCHAIN, ANKRD30B, ZP4, NT5DC4, SKOR2, PSG5, ADGRF1, SLC22A10, COL1A2, ROMO1, H2AC16, RNASEK, SLC23A3, TEX101, UCMA, GOLGA8F, PRKAG3, NLRP13, CBLC, SCD5, WFDC11, AQP9, MS4A10, SAG, NR0B2, RAX2, PIWIL3, FAM131C, C1QL1, WDR97, PSKH2, PLA2G2E, GJA10, TMEM213, DCN, MT-ND6, RAPSN, CNGB1, YBX2, FGF19, LPO, GGTLC3, HOXA13, GSDMC, OR5W2, FOXN4, ZNF705G, CCL25, BGLAP, KCNIP3, KRT4, SLC1A6, LGALS4, TM6SF2, BPIFC, TNNI3, C4BPB, KLK8, PRR27, SULT2B1, OCSTAMP, FAM246A, KRTAP5-1, PMIS2, CABP5, APOA5, LDHD, INSYN1, PLA2G4E, TMEM119, OR4C6, DDIT3, LCN2, CD300LD, TBC1D3D, CCNP, RPTN, PPIAL4H, LHX3, PSG8, ZNF692, SMIM23, TAS1R3, C9, VWA5B1, ADHFE1, OR4E1, GRIN3B, VWA3A, PLK5, HTR3A, ETV3L, KRTAP5-11, TMEM225, EFCAB3, SLC24A5, MRPL12, ECE2, WFDC12, CDHR4, ADGRB3, CYP2F1, OPALIN, PRR22, CFHR5, CKMT1A, TFF1, MAGEC2, RHOXF2, ADCY10, C2orf78, RUNDC3A, BECN2, ADAM2, TMC5, CHRM3, BPIFB2, FNDC1, NLRP7, TAAR8, MT-ATP6, PRSS55, OR52R1, IZUMO3, AADAC, CEACAM6, KRT16, CALML6, HPR, CNTN1, KHDC1L, PGLYRP2, CPB1, VCX3B, CALML5, FLRT2, PLEKHD1, GARIN5A, SAA1, ZFP57, ADH4, IL36G, CIB3, STXBP5L, OR52E8, OR1D2, RHOXF1, WNK2, ASIP, SCNN1A, UGT1A8, KLK2, CRABP2, CSAD, ITIH3, CST5, FOXI2, MAPK15, DMRTC2, SLC38A8, SMIM5, TMPRSS9, PRAP1, MMP13, FOXI1, HSD11B2, SLC25A31, CACNG2, NDNF, TAC3, TAT, AKNAD1, BPIFA2, SLC4A1, BSX, HSPG2, C8A, MBL2, KLK14, SERPINB13, PLD5, AKR1B10, SLC35G4, APOA1, SH2D6, SLC4A9, KRTAP11-1, SLPI, KLRF2, ZDHHC11B, FCRL2, RD3L, KCNU1, CYP1A2, DAOA, SERPIND1, SULT1C3, ASB5, LGALS14, SPRR3, MCOLN2, FBXW10, RAD54B, ANKRD33, GARIN1B, SCNN1D, CDH15, OR10K1, PBX4, PPP1R1A, FAM246B, C8orf74, SAMD7, H1-4, POU2AF1, SLC22A25, NPAP1, TCEAL2, CCKAR, SEC14L3, TNNT3, PAX7, PAGE4, SPDEF, HSF4, CSAG3, PRMT8, ZBBX, H2BC7, SERPINC1, ATP6V0D2, RBPJL, MS4A18, NTMT2, SGSM3, SMTNL1, NUPR2, GOLGA6L2, RHBG, OLIG3, SEC31B, WFDC5, GUCY2D, NDUFB8, ADGRL3, OR5C1, FAM180A, NEUROD4, NHERF4, LRRC10, TF, HCRT, AP1M2, MACROD1, LGALS3, FYB2, MT-ATP8, RBFOX1, PAGE2B, SLC38A3, PAX3, EFCAB8, SOX1, ADH7, LEFTY1, IGLL5, REM2, NOBOX, POU2AF2, ADAD1, CYP2C9, PCSK1N, KISS1, HEPACAM2, REG3A, OR13J1, CNBD1, PRR30, OR1N1, HYAL4, GUCY2F, CPNE7, PLA2G4F, ANKRD30BL, CBLL2, GAS2, HBQ1, PROP1, PRKCG, GALNTL5, TGM3, GPR149, GIP, ZNF723, CYLC2, CSN3, OR1K1, IL20RA, TPTE2, FHDC1, PVALB, C1QL2, OBP2A, NDUFA2, EME2, UMODL1, KRT77, CXorf65, NDUFA11, GHRH, ITGBL1, CT45A10, PTPN20, EIF4E1B, NUDT8, PRAMEF17, C10orf120, TMEM38A, KBTBD12, NKX2-5, ATP6V1G3, TJP3, PYDC1, DPT, DNASE1, PDIA2, APOC2, TEX54, OLIG1, DCXR, IFNL1, ATP5MF, CRIPTO, SPACA4, TMEM229A, CERS1, FGF9, DNMT3L, ARHGAP36, PCP2, PRG3, MARCHF10, CHRNB3, CELA3B, AKR1B15, PTK6, C14orf39, SMIM1, PPP1R42, LRRC3B, HEATR9, SPRR2E, NOX3, UPK3B, GAPDHS, GOLT1A, MYL11, TMIE, DPM3, MYO16, PPIAL4C, PRAC2, ACTN2, BSND, ACHE, PIP, OR13A1, SALL3, B4GALNT1, SLC6A14, IFNE, CORT, ASIC3, HJV, ZPBP2, MT-ND2, NPIPB15, KRTAP10-12, CLCNKA, RSPO4, MMP27, HTR2B, OR7A17, PSG3, POPDC3, COL15A1, TSGA13, NTRK2, PLA2G2C, MT-ND1, CARD18, BIK, SYCE1, TACR3, IRGC, SCARA5, NAT16, VRTN, OR2M4, VCX3A, PSCA, ATP2C2, FNDC10, CPT1B, LRRC72, DKK2, AMY2B, NEUROD1, CLIC5, CCNO, LCN8, TRIM73, OVGP1, VHLL, UGT1A7, DSG3, CDH12, AQP2, PLIN5, GOLGA8A, FAM240B, GALNTL6, ANKRD30A, GOLGA8G, PPP1R14D, COX7A1, OR10A6, DOC2A, PNLIPRP3, TMPRSS2, H2AC8, XDH, MYZAP, APOH, ATOH7, OR4Q3, ARGFX, CFAP99, OR11A1, GTSF1L, ATP1A4, UPK3BL2, CYP2C19, CEND1, SYCE1L, MNX1, TERB2, ZNF366, ITPKA, ORM2, ZNF735, NXNL1, KRTAP10-11, SLC9A2, FOXA1, IL17C, ATP6V0C, PF4V1, ECRG4, RHCG, C19orf81, PACRG, HCN2, CCDC24, PPP1R27, DPRX, CCDC17, PAX1, SERTM2, PROZ, OR5B12, PILRB, CATSPERQ, SERF2, THBS2, ODAM, ZIC1, FKBP6, LIME1, C16orf89, KRT6B, F7, EPHA10, ADAP1, SPTBN2, OR1M1, TMEM74, LKAAEAR1, PGGHG, KLK6, ITIH4, NPIPA3, KASH5, NTF4, DCHS1, GALP, CCDC33, DPEP2NB, GUCA2B, APOC1, MUC20, CGA, ATP12A, SHOC1, BSPH1, BOLA2B, SLC52A1, BLOC1S1, MRC1, ADGRD2, MAGEB2, LUM, COX6C, GPX2, PGK2, MOG, PCDHGB4, UQCRQ, CAMK2B, HTR3B, OOSP4B, OR8S1, CORO6, MS4A13, HS3ST4, POLR2I, TBX10, PRSS54, ADAM7, FAM184B, FGF23, ACVR1C, LRRC55, CDH13, TFAP2B, ERAS, PLPPR3, SPMIP11, PLCZ1, DMRT2, IL12B, C19orf67, NKAIN4, SIGLECL1, COL12A1, RHPN1, CALY, ARL6IP4, FBF1, ISM2, OR8D4, GSDMB, SOSTDC1, OR4D9, PTPRH, IL22, H4C2, HRK, TRIM50, GRB14, CKMT2, TNR, FCRL4, ABCC12, IVL, LRRC9, TBR1, CIMAP1B, COL14A1, MUC5B, CRYBA4, SPMIP9, OR2A25, MT-ND3, PLP1, CRACR2B, SFTPB, CRIP3, SLC16A11, GRIK1, DEFB132, ITIH2, NEURL1, SPMIP5, FAM3B, COX6A1, GPHA2, SPINK7, ANGPTL8, FDCSP, AIPL1, APOC3, LCE1C, RAX, LGI1, OGDHL, MT1HL1, SLC24A2, AGTR2, COL3A1, NPIPB2, CD164L2, CER1, PLA2G6, SERPINA10, PANX2, LRRTM1, GUCA1A, IL20, FAM186A, C7orf57, TMEM255A, CCBE1, PDGFRA, TGM7, HP, H3C14, THRSP, PGC, C8G, ATP6V0A4, SLC35G5, ITGA11, OR56A3, SLC34A1, MT-ND4, COL1A1, ATP2A1, BPIFB1, KRT39, PAQR6, KRT6A, PMP2, KLK7, KCNJ1, STRIT1, UCN, SLC22A14, SERPINB4, C10orf71, OR5AU1, MBD3L1, FANCD2OS, OR2A12, F2, H2AC25, GOLGA6B, ADH1C, ADAM32, TMPRSS11D, PRB4, CLPSL1, MLXIPL, AGR3, SDR9C7, GPR15LG, OR6C75, LDLRAD1, PTGIS, GSTT4, C2orf66, ERN2, PCBP3, AQP6, TIPE3, SAPCD1, CEACAM5, DOCK3, LYPD4, MMEL1, COL6A3, KCNJ11, PNPLA5, MZB1, LEUTX, PSG6, ATP6V1F, ALDH3B2, ATP13A5, H2BC10, SMPX, ORM1, OR1J4, SULT1A3, FOXE1, MXD3, FCRL5, C4BPA, TCN1, GIPR, MORN5, C7, PODN, TNFRSF13B, MAP3K19, CLEC3A, OR10H1, MRPL41, CRABP1, TCEAL5, OR2A4, DEFB1, LHX1, MAFA, WFDC8, STRC, H4C5, SMIM36, POU4F1, ZNRF4, PET100, H2BW1, BEST2, CD79A, ATP1A3, SPMAP1, ZNF716, NDUFA3, TMEM190, INSL3, KLK11, C11orf86, GOLGA6L7, FBXO2, FER1L6, CCT8L2, OR11G2, SYNGR3, LYZL4, UGT2B10, SPAM1, ST8SIA5, RGS8, CACNB4, IQCJ, POTEC, CCDC154, VGLL3, PCP4, CDA, CRX, FABP6, CFHR1, NRSN1, LRIT3, MUC15, LRTM1, ASIC5, KRT78, DIRAS1, FGF21, SYSRN, EPB41L4B, BNIPL, NR2E3, NPSR1, GABRR3, TNNC2, UQCR10, RNF224, DHRS2, IGLL1, TAAR5, NUPR1, MYT1L, SRRM3, MEI1, FA2H, SULT6B1, PRB2, NLRP9, ZGLP1, CYP4F3, CCDC78, IZUMO4, CREB3L3, SPMIP6, DNASE1L2, OR9A4, AGRP, IGFN1, EEF1A2, USP29, LCE5A, TSPEAR, GLYATL3, SPACDR, CWH43, TMEM59L, MATN4, OPRM1, KRTAP5-10, SLC30A8, SPRR1B, HTR3E, SCYGR4, DPPA3, NANOS2, SLC26A7, SGK2, OR5A1, ZIM3, HMX2, GADD45G, BFSP2, SLC12A1, SAA2, SLC6A2, UMOD, HORMAD2, NAA10, C4orf17, EFNA2, TNFRSF17, DDX4, LRFN2, CRYGS, GYS2, STARD10, NKX6-3, OR1A1, KCNG4, MT-CO2, CIDEC, IGFBP1, PYY, PDCL2, EZHIP, MYCBPAP, KPNA7, RGR, NID2, MEIOSIN, MSGN1, TNS4, H2AB1, SULT1A1, NPIPB11, KRT35, SCGB2A2, H4C1, CTXN3, ATP5ME, SLC2A4, MS4A12, NSG2, BAALC, KLK3, PPP4R3C, SPINK1, KRT5, DUSP15, GOLGA8B, TPTE, TEKTL1, GABRA2, CYP4F12, OR10H5, CHKB, TBPL2, SBSN, OR10G3, OR7G2, OR10A2, RAB26, ARMC12, LIPM, PADI3, AMER3, KRTAP5-4, SLX1B, C19orf85, CLPSL2, MAL, OR5AN1, S100G, THSD8, CLMB, MSMB, VSTM2L, ATP5PO, HS6ST3, TFCP2L1, TM4SF19, OR6Y1, SMIM22, CES5A, GCKR, IL31, ZIC4, MAT1A, NMRK2, ZNF804B, DIPK1C, PTCHD1, ODAD3, OR4K2, TBATA, PABPC1L, HSH2D, PRR23A, MELTF, CCDC197, PCDH9, TRIM63, KRTAP5-8, RPS10, NALF2, TMPRSS11B, OTUD6A, MT-ND5, DPPA5, MINDY4B, NDUFS8, SLC39A2, TNFSF14, SLC25A10
Column: 12864_2024_10307_MOESM4_ESM.xlsx-DEGs_between_cluster_1_and_2-Unnamed_0

Genes (253): RAB26, POU2AF1, EPHA10, CWH43, PLAC8L1, BRICD5, PRSS38, CCER2, CCL25, SMPX, TSPEAR, SPINK1, SLC17A9, TMPRSS9, CCDC24, ACTN2, MAGEB2, HSH2D, CTXN3, SCNN1D, COL6A3, TMEM38A, PTK6, REG3A, RGS7BP, COL15A1, CIDEC, NICOL1, UGT1A8, ITIH1, MFSD2A, HPX, CAPS, WFDC5, NKX2-5, NOS2, MT1X, SAA4, TPSG1, SLC23A3, RLBP1, LIME1, SCD5, TM4SF19, VWA3A, C4BPA, HTR3A, ATP6V0C, MUC5B, CCDC78, KLK14, CST2, HPR, F2, CYP2C9, KISS1, FAM193B, CHCHD10, FCRL5, TEK, STARD10, ANKK1, SAA1, APLNR, IGFBP1, HMX2, TFF1, KPNA7, ZNF692, MNX1, IGLL5, PYDC1, MEI1, GSDMB, BGLAP, MATN4, PRKCG, GOLGA8A, POPDC3, INSL3, EME2, TF, DDIT3, RSPO4, CSAD, SYCE1L, TM6SF2, SLPI, IZUMO4, IFI30, ASIC1, CRYGS, GOLGA6L2, TRIM74, COL1A1, SULT2B1, RHOXF1, STMN2, SLC6A15, DOCK3, NKAIN4, CORT, DNASE1L2, KRT5, ORM1, PAQR6, PPP1R1A, CIMAP1B, LBP, RNASEK, SPINK13, TMEM86B, ZNHIT1, NTRK2, KLK13, SPANXN3, HSD11B2, NRG4, SPDEF, SBSN, TNXB, NR1I2, BPIFB1, LDHD, CLDND2, IFNE, PLA2G6, C1QL1, KRTAP5-10, NTF4, ERAS, ERLN, CHKB, UPK3B, SOCS1, TNFSF14, DHPS, TCN1, UGT1A7, WFDC10B, RNF113B, ZBBX, SEC31B, ASIC3, UCN, HSPG2, AZGP1, SULT1A2, PCBP3, MMP13, BMP5, MUC20, KCNS1, PRAC2, CPT1B, JSRP1, KRT6A, PADI3, PAGE2B, PTPRH, RAPSN, SLC52A1, CDH15, MZB1, GRIN3B, HOXA13, SLC34A1, ZNF366, ACHE, EDAR, CREB3L3, CLMB, CYP4F12, TNFRSF17, AADAC, PRRG3, GAD1, C19orf81, RUFY4, FOXI2, SLC16A11, SOX1, KCNIP3, ATP1A3, PANX2, CDH13, ITIH3, CCDC17, RAD54B, AQP9, CLIC5, SOSTDC1, FCRL2, PET100, NPEPL1, CPNE7, FDCSP, CYP2E1, SCGB2A2, RHPN1, BCAS1, MIXL1, KRT15, OR4C6, COL11A1, ITPKA, MAT1A, ASIP, C9, OBP2A, BCO2, MYH10, VKORC1, NAA10, SAA2, DCHS1, GOLGA8B, ARMC12, CCDC154, FOXE1, GARIN1A, IL20RB, SERF2, TAC3, AKR1B15, ATP2A1, GIP, ORM2, CCNO, HP, PBX4, SMTNL1, GUCY2D, PGLYRP2, CPB1, AMH, PDIA2, OGDHL, MAGEA3, GIPR, CHRM3, PAEP, CFHR1, FOXA1, CRABP2, CORO6, KRTAP5-1, OLIG3, GCKR, KLK11, C8G, EN2, EEF1A2
Column: 12864_2024_10307_MOESM4_ESM.xlsx-OS-related_DEGs-Unnamed_0

Paper: PMC11046872
